Gene lists read by software from the paper's tables and supplementary files (Rummagene). Names were converted to human gene symbols, whatever the organism studied; row order is not kept.

Genes (5): C4A, HR, C6, C2, CNOT11
Column: materials-16-02708.nxml--Substrate_Type
Caption: numbers of each bi-shear failure mode for different types of specimens are listed in **Table 4**  Summary of the bi-shear test resultsMode (a)C40C4C2PRC6HRC50

Paper: PMC10095793
